Paper: PMC6336331 (part 1 of 2)
Source: Rummagene, which extracts columns of genes from supplementary tables. Genes are given as human symbols even where the study used another organism, and not in the table's order.

Column: pone.0210372.s001.xlsx-Table_C-Unnamed_6
Caption: Table A in **S1 File**  Tables A-F Table A: Demographics and molecular characteristics of cases analyzed by next-generation sequencing; Table B: Whole-exome sequencing data metrics; Table C: Mutations in coding regions from whole-exome sequencing and mutation calling with Strelka; Table D: List of mutated genes in TN cases with mutations present at an allele frequency >20% and predicted to affect protein function (splice, truncating, and non-synonymous predicted deleterious/probably deleterious by PolyPhen-2) (N = 333); Table E: Pathway analysis of 333 altered genes in TN samples; Table F: Cosine similarity values for the comparisons between each of the 6 extracted signatures and 37 published signatures.(XLSX)  Click here for additional data file
Genes (109): WWTR1, KDM5A, SETBP1, KMT2D, ERBIN, ACO1, NCOA2, ATP2B3, PTPN13, LZTR1, SPEN, FN1, BCL9L, POLE, MSH2, BCL11B, PRDM1, RBM5, KIT, MYB, ERBB3, CLTC, FEV, MUTYH, TAF1, FBXO11, CREBBP, TMPRSS2, BCORL1, RPL10, TP53, CDX2, ASH1L, TET1, KDM5C, TFE3, PTPRB, APC, ZBTB16, CEP290, CIITA, ARID1B, AFF4, CHD4, PAX3, TRRAP, ATM, PIK3CA, FAT4, STAG2, XPC, BRD4, UBR5, CAD, KMT2C, ITSN1, SMARCE1, NF1, MED12, PTEN, NUP214, MYH9, MACF1, PRF1, ANK3, MN1, BRD3, RUNX1, PAX8, CANT1, STAG1, PDGFRB, PREX2, GNAS, RARA, AHNAK, PTCH1, NT5C2, DIS3, TOM1, SLC34A2, CARD11, NOTCH1, BRCA2, AQR, CDKN1B, USP8, CLSPN, TP63, PBRM1, TRIO, FIP1L1, NCOR1, RB1, TBX3, ATRX, FLT3, PIM1, DICER1, MPL, KNL1, AKAP9, RBM15, TCF3, DDX5, NSD1, PML, ARID1A, MYO5A

Column: pone.0210372.s001.xlsx-Table_C-
Genes (2057): FAM131B, ZNF529, C21orf58, RAD51AP2, TRO, PRRC2C, NLRC5, PATE1, MN1, TNFAIP6, SMC1A, SLC26A9, E2F8, WASF3, C16orf96, CREB5, LARP4B, LARP6, KIAA0232, TRPC6, UFM1, ELAPOR2, COL6A1, KRTAP1-1, HEYL, KCNQ2, ATRX, KDM8, TRIM29, CANT1, USP13, SH2B1, FOXP3, MAK, TTPA, ADAM23, NLRP13, ADRB3, MYO16, SBF1, SLC1A4, MYO18B, HIPK4, ATP8A2, MAP7D3, ZNF215, ADCY10, ZNF737, POLR3C, CLDN19, FRA10AC1, FXYD3, ETAA1, WIPF1, ROBO4, RBM6, DLG1, LHX3, KRT6A, NUDT19, WIPI1, PTEN, INPP5F, ARMC2, HCN1, SLC5A4, PPP3CC, SLC12A4, GLIPR1L2, ADAM19, NEUROG3, PPL, IQGAP2, BEND5, GLI2, NIT2, MELTF, KCND3, ERRFI1, IL2RB, CIT, PDE6C, TAAR1, PSEN1, RSPH6A, ZNF816, RFX8, AWAT1, PAOX, GARIN4, P2RY6, DAAM2, CELF5, COL16A1, KDM1A, OR8I2, CDK5RAP3, LILRB4, PGM1, AARD, NADSYN1, CACNA1I, ABCA8, LOXHD1, PIK3CA, TMEM229B, CDH4, SMAP2, ANKRD26, OTUD5, XIRP2, CRPPA, GK, RAPGEF3, MYO1D, RHOBTB2, STIM1, SPNS1, GRAMD1A, TNRC6A, SLC25A22, EPX, LGMN, CAB39, GRWD1, ALDH7A1, IPO13, AFG2A, ZNF77, DNAJC13, ZNF730, KRT4, DNAAF8, WDR11, ME1, AGBL2, FARSA, OR6C74, DLK1, GC, SYT5, LRATD1, RPSA, LEP, CENPU, NFIA, ZNF543, OTUD7A, HLA-DRB1, RNF157, SCN5A, CRYBA1, RUBCN, GOLGA4, ZNF490, RFX3, ARHGAP12, F11R, DIAPH1, IL13RA2, CYP4F22, ABHD16B, LPAR6, NALCN, ZNF595, EMC10, NAV2, TC2N, TNIP1, ATP12A, TMEM131, OGFOD3, TTF2, OR52A1, FN1, C5, SMARCD3, PRPF8, CCR3, KCTD18, PRKDC, DSG4, KCNH8, IHO1, RAG1, TBCD, CRAMP1, INTS8, TSC22D1, ANK2, PHKA2, MAP3K4, CNGA2, GATM, RANBP9, CFAP44, MYO7B, TCHH, MYO10, NKAP, CARS2, KBTBD6, CRAT, MAST2, ANKRD50, TUT1, INHBA, TDRD6, TTC39A, RERE, BRD4, CATIP, C18orf21, NLGN2, ALX4, TBC1D9, OR2D3, UBN1, RPTN, FLG2, SMCHD1, LCMT2, SLC10A7, POLE, GPATCH8, NECAB2, GPR82, NF1, CD101, SCARF2, UTP20, SMYD5, SCN11A, BRPF1, ZNF148, ZNF608, ZNF639, FOXD3, APC, IL5RA, SYNPO, BMPR1B, SPI1, ELFN2, GUCY2D, KCNAB3, TRPM6, DEF8, SGIP1, YAP1, NLRP8, SALL2, SLC13A3, XK, ZFYVE1, RAD50, GRM5, HNF4G, OPRD1, DNAAF5, RNF14, HSPB3, UGT2A3, FZD2, TBX3, SLC6A5, CHTF18, FPGT, HNF4A, SEPHS1, VPS35L, TUBA3C, NOL3, PSTK, LAMB4, DRP2, FRK, ANAPC5, TLCD5, TEX11, PPP1R42, VDAC2, PARVB, SCUBE2, CHST10, TCN1, ICOS, TDRP, DDX53, KCNRG, CRYBA2, SCIN, GDF1, THBS4, ENOX2, POLN, PNCK, WWTR1, NOTCH1, CHRD, VWF, SCAF11, ITGB4, ZSCAN18, NPAT, PTGIS, STAT1, IGFN1, PARP4, NEB, ZNF225, A2ML1, TUB, FANCM, ADGRV1, OR5AR1, QSOX2, MAP1B, CR2, RNF17, CIP2A, OCIAD1, OR8G1, HAS2, MTNAP1, UNC5A, CFAP418, L3MBTL3, ST7, MBOAT4, ZNF93, SCO2, PSD3, PAX1, PWP1, MAP4, ABCB1, RBM5, MCMBP, ISL1, FCN3, KMT2E, NUP153, C16orf78, IQCH, GPNMB, DLC1, PRKCI, DTX1, MITD1, PKMYT1, TAS2R30, LAMC3, GXYLT1, ACOX1, MFSD2B, PLEKHG2, CTPS1, SRPRB, HTATSF1, ARHGAP39, OR5M1, PRSS2, TREM1, C9orf72, CACNA1S, MATK, ZNF732, DPY19L3, SLC32A1, YTHDC1, KLHL10, GBF1, TDRD9, MFAP3L, HEATR5B, B3GAT2, FLRT1, CAD, UBLCP1, PYGM, RPS6KA3, F11, BIK, RPGRIP1L, INVS, PPM1E, PODXL, WDR19, ZNF486, ADAM30, ABHD11, ACACB, AMIGO2, NGF, EFNB1, KAT2A, HSD11B1, COL9A2, CHD8, GDPD5, KIF3B, JRK, RPS6KA2, HTR2C, TOM1, GSDMC, FBN2, ATXN3, SP8, PRR36, TOPAZ1, TMEM132C, CDC6, ZC3H13, DLG5, ICA1, YLPM1, DAAM1, TARS3, SPOCD1, GON4L, SEC31A, ANPEP, APOA2, ZNF566, SPATA21, CLIP2, MAP1LC3A, RASL10B, HYCC2, BLTP3A, SLC14A1, SHLD1, LAX1, TAOK3, TMEM183A, COL6A6, GREB1L, CILP2, RHPN1, MUC3A, EHD4, BRDT, IQSEC2, C3orf38, GTF2F1, SLC38A4, NSD1, KRIT1, ADAM17, PORCN, PDE1C, OSMR, PAX6, ANKRD13C, NSUN2, TET1, SLC28A1, OSBPL6, VEGFA, ARHGEF16, LRRC49, THBS1, HTR1E, KRT18, ISLR2, ARPP21, PAPOLG, PTGER3, PMS1, XRCC6, ARL13A, TCOF1, PRKD2, LRBA, XIRP1, SMURF1, PAGE1, TRAFD1, WNT8B, TCF7L1, ZAN, IP6K3, GPR139, CATSPERB, MUC21, GLYATL1, MKX, EPHB2, CLSTN2, UNKL, NLRP2, MTCH2, CACNA1C, PTRH1, CACNA1A, BLVRA, CLSPN, TRPV5, LUC7L3, PHEX, PLD1, ABCB7, KDM5A, ARID1B, OR1S1, EDIL3, PCDH9, GDPD2, COL4A4, RAB19, CELSR2, INPPL1, HSD3B2, GLRA3, C1RL, ZNF726, PHIP, ECE1, MEFV, EPS8, ABCA10, RASGEF1B, MROH1, SLC25A28, PRG4, GJA10, ERO1A, PATE4, WDR7, PLSCR4, NPAP1, ZNF678, LRRK2, SLC2A3, AGO1, IGSF10, AGGF1, EVA1C, TRIM9, RABGAP1, AMPD1, RC3H2, PTPRO, ZNF680, SYT17, NFASC, PDHA2, CYP4F8, COL11A1, POLR1G, RGS22, MC4R, DISP3, TWF2, ARHGAP44, PCSK1, RAI2, TMEM263, TMUB2, SLC9D1, CPA2, THPO, SPATA31H1, FERRY3, NFRKB, TRMT5, PFKP, REX1BD, SEC14L5, MAPKAPK2, ZNF420, CDH22, ARMCX3, LAMTOR5, DNAH6, H2AC12, HOXB1, ZNF114, AQR, EIF3F, TMCO2, PGAP2, PLEKHG4B, CDK8, PTPRR, PZP, USH2A, SPTBN1, GFM2, DSG2, OLFM4, NBAS, RFX1, SPATS1, TNPO3, ZW10, KIF26A, IQGAP3, SLFN12, ZNF850, GPR180, VWA8, IFI16, GJA9, WDR89, UNC5B, SLC35B3, SLC25A11, CIITA, CEP295, VPS13B, FMNL2, TICRR, TAF1L, HBP1, MAP3K10, ERICH1, ZNF117, GTF2B, TMEM135, ZNF700, FMN2, BFSP2, METTL9, CDHR5, PNPLA1, GRM6, COPB2, SERINC4, GNPAT, MYO9A, CHST1, RRAGD, SPTB, MYB, CCDC24, MACO1, ITIH2, DGKQ, ANKRD12, ITIH1, SLC22A25, SLC51A, CTNND2, PLEC, COX7A2, BEND2, ZNF91, TMEM247, TBC1D9B, AKAP12, GLG1, KMT2D, EPHA7, PCDHGB4, SIGLEC15, CNKSR2, TMED8, ZNF721, ZNF805, NFATC4, CCDC33, TOP2A, NEXMIF, DDX5, ST3GAL5, ZNF106, MAP4K4, SLC12A1, ZNF335, CSK, TSPAN9, ZBTB41, B3GNT6, SLC36A3, ZNF729, COL1A2, QRICH2, ARHGAP45, DST, PAX3, USP54, ZNF660, GBP5, CRACD, FNBP4, VPS4A, MUC6, GAPT, NRK, PCSK9, INTS12, RIMBP2, NLGN1, OR2A14, DLGAP3, SLC44A1, FNDC1, NIPBL, PCLO, SRPRA, BPIFC, PRDM1, BKGD, SGK1, GPR158, YJU2B, CERKL, UBR5, PCDH17, L3MBTL4, ACP2, PCDHGA2, TCF3, SLC38A6, F5, FBXO31, TSHZ3, MICAL2, INSL6, MAP2, ADAM22, LRP2, CCDC154, H1-7, SRPK1, VARS2, MRC1, DYNC1H1, BCORL1, DIAPH3, MGAT4C, B4GALT6, ALG2, CEP152, PTPRQ, MTHFD1, BTBD3, TMEM43, DNHD1, EIF4G3, CDHR2, PTPRD, COL4A2, PDXK, ZNF10, CLIC6, IL2RA, POMGNT1, VAT1L, TMEM150B, CHRNA4, PELI3, SNX16, SEC23B, SLC16A9, C1orf174, TTC28, TNRC6B, MPEG1, IFT80, MBD5, MYH9, ZMYM4, FLYWCH1, DDX24, KRT1, FASN, TAF2, SPTBN4, SERTAD1, SUPT5H, HMCN1, CDHR4, PIK3C2B, BTBD19, ZNF670, USH1C, LACTB, SMARCE1, ZNF83, ACSM1, MUC17, TIMM17B, UBAC2, OTOF, SP9, DLG2, KCNB2, TMEM109, PACSIN1, NLRP9, SBK3, ZNF275, ORMDL2, SPRR1A, SETX, LARP1, VPS8, NCOA6, NGLY1, MTX1, RGS12, KDM2A, ZNF28, NPPB, ARHGEF10, TMPRSS15, ACO1, UBE3B, PCDHAC1, FAT4, CYP4B1, MDN1, NAGLU, FNDC3A, CDH13, LRTM3, TXNDC2, TCEA2, PARL, POLRMT, KDM5C, DERA, DLEC1, RPN2, BRCA2, FAM47C, TNRC6C, RIC1, SCNN1G, ATP1A3, SLC47A2, ARHGAP29, SLC22A2, LZTR1, TMEM273, APOL2, TEP1, SLC20A1, CEP192, CFAP206, ANKRD10, SHISA6, ZNF347, STAT2, EPHA2, DDX4, KIF21A, DCLRE1A, GRM1, RP1L1, TANGO6, TDG, ZNF780A, TMEM125, EPB41, PDXDC1, PPP1R16B, ARHGAP22, TRANK1, LIPI, SBSPON, PMM1, AGMAT, PPIL4, MTCL3, MTFP1, N4BP2, AGAP1, AHNAK2, CNNM1, ABCC1, KLHDC8B, HEATR6, RBM26, TGM3, DHRS1, CHAMP1, MCF2, UBA1, ZIC1, FBXO42, RGL4, CPAP, GOLGB1, PIBF1, DLGAP4, THAP3, PALLD, SARDH, CHRNB2, ADAMTS20, ZBTB5, CBY3, TTC27, HPS3, TMEM94, ABI3BP, PAX8, VSIG2, SSC5D, ZIC5, CARD10, CELF4, CDC42EP1, PPIA, ABCC6, ASB15, RSPH4A, TMEM132D, ADAMTS17, PFKL, COL27A1, DIS3, B4GALT5, MYH2, HAPLN1, AADACL3, WASHC5, MBLAC2, ENPP5, RB1, SPAM1, DCC, ADGRE1, TFPI2, ZNF7, GRIA2, PEPD, SON, INTS7, NPRL3, ZNF85, SLIT1, MYCBP2, SCN8A, ATM, CCKAR, TNIK, TLL1, SIGLEC1, IL17REL, SCML2, RPL10, SETD5, ADAM12, GNA15, PSCA, MAP3K7, EML3, COL5A2, CEP120, SLC45A4, SLC5A10, VGLL1, PI4KA, UPK1B, GDF11, SSH2, NUP205, FOXL1, PLCZ1, PLCH2, PCSK5, GARNL3, SNX32, ACVR1C, TREML2, KCNA1, TENM4, DGKA, ETFDH, MTERF3, CYP4F12, CFAP90, IPO11, ILRUN, ATP4A, UNC93A, VBP1, THG1L, SPAG17, DYNC1I1, DZIP1, TACC2, DNAH5, HMGCR, NUP214, OR5H14, TFE3, AARS1, NELFCD, P2RX2, WDFY4, LTK, CMTR2, CAMSAP2, TEDC2, ZFR2, ST6GALNAC5, AGPAT4, DAZAP1, TP63, MTM1, ITGA2, PARP14, PLIN4, ALX3, MYO1A, WRAP73, EHD2, ADAR, TCTN3, STAU1, UGT3A2, TMC6, IGHMBP2, BRD1, MYPN, ZDHHC13, PGLS, MCUR1, TDRD15, CNTNAP4, STKLD1, SETBP1, RYR1, GPR137B, BLTP3B, DNAI1, KIT, RICTOR, CCDC70, AP2A1, RASGRP4, DCHS1, FITM2, MMP16, CFAP184, PAK1, CARD11, SYAP1, POLG, GAA, THBD, ADGRG6, MMP3, BPGM, ZDHHC21, ADAM15, PAEP, KLHL40, TRRAP, USP9X, PRKRA, BDP1, SNRNP27, WRNIP1, ARHGEF11, JADE3, COL3A1, NCAM1, FAM81A, SLC17A7, GAREM1, KIF23, ABCA4, RUSC2, KIAA0408, ANKRD24, SIPA1L2, FBXO11, DXO, PTPRB, CRYBG2, REEP1, ZNF493, ZSWIM9, ZNF382, ZBTB7A, ZNF471, CFAP95, FAM120B, PPFIA2, HSPG2, KLHL26, BBS9, SFTPA2, RAB44, DNA2, KMT2C, EHMT2, ABCC9, CNOT4, WTIP, RUNX1, ERBB3, SCML4, CCDC166, DPYSL4, VWA7, UBR4, GIGYF2, LMBRD2, SPRED2, PREX2, ATRNL1, TUBA4A, IQCE, SLCO6A1, LRRC8C, TMEM168, EVI5L, FLG, TAF3, ASL, LSM12, SDK1, ACTL9, PRF1, POU6F2, PCDHA2, ZNF536, SLC5A12, MCM2, CCDC89, SPEN, MTA2, GPR152, KHDC4, EPHB1, LETM1, GAB3, AMBRA1, ZNF248, STK39, CD36, E2F7, AGR2, MYOM2, ZNF430, CMSS1, NLRP1, TNFRSF6B, RALGAPA2, GFOD1, PKM, MGRN1, FLT3, DUSP9, ZNF560, CCDC39, F7, GNAL, CDKN1B, PRTG, DNAH3, OR1D2, AKAP13, CABS1, MYH6, STAG1, MAN2B1, ATRN, EEA1, NMT2, GDAP1L1, OBSL1, KRTAP5-5, TTBK2, EME1, PIK3C2G, LYSMD4, ARMC9, PCDHB1, MRI1, IVD, USP37, TTBK1, DNAH10, AHNAK, PLA2G7, OR2A2, OTOG, AFF4, MAST1, PDGFRB, VKORC1, PPIP5K2, TMPRSS9, SCN1A, ZNF480, AUTS2, CNTN2, MROH2B, LRRC7, TPO, SLC25A47, ELAVL3, MED13L, MACF1, NUP155, TRPC1, PARP10, ELP2, RXRB, NANOS3, GCC2, KLKB1, NR2C2AP, LAMA4, RPS6KL1, DGKE, GPR137, PBX4, SERPINB8, PRICKLE1, AADAT, TBX18, STARD8, PLCB4, RELL2, DRC11, ZNF418, PAQR5, WDR12, NAP1L3, TMPRSS2, CLTC, CREBBP, TMC5, VIL1, MRPS7, MOV10L1, ADAMTS18, ITGAV, PKD2, TECPR2, ZNF841, SERTAD4, SH3GLB2, ROCK2, FRY, SBSN, VASH1, HDAC11, OR2L8, OVOL1, PLXNB3, KCNK13, ZNF43, SPG7, USP34, LCOR, OR7G3, MAPKAP1, ZNF507, MUTYH, TAS1R1, SAFB, NR1H4, GARIN1A, MIF4GD, PRPF31, LYPD6, TP53, PLEKHG1, NUBPL, CDAN1, TSSC4, FLACC1, CCDC87, IGDCC4, MID1, IKZF2, FHAD1, PCF11, XKRX, SFMBT2, OR8D2, DOCK3, KIAA1755, TOP3A, ZNF626, ZNF607, YIPF4, SYNE2, OR2K2, CD2AP, AIPL1, RAD9A, MRPS27, GART, PARVG, KBTBD8, ZNF222, PRR21, HPCA, TRIO, CUL4B, MUC2, MYADM, CHD7, PNPLA7, COL4A6, GIMAP7, IPO7, ADCY8, WWC2, ZNF280A, PML, RYK, CFAP58, PECAM1, SERAC1, SLC23A3, FAT2, PRRT3, ACTN3, ZNF23, DMPK, TAF1, CCDC158, KIAA0586, SYNCRIP, FTCD, TBC1D4, PTPN13, EHBP1, BCL9L, CCR8, PRICKLE3, DHX16, ZNF140, OR2L3, GALNT5, STMND1, CSMD1, HIVEP2, QSOX1, OR8G5, RBM14, LMOD2, EGFLAM, ATP13A3, WDR91, PDCL3, DICER1, PLCB3, STRBP, NPHP3, AOX1, PAPPA2, TIPARP, SPRED3, DOK4, SCN3A, PUM1, EML6, OR52M1, TANK, MPG, DMD, SEPTIN4, ADCY4, SLC25A42, C4BPA, CEP128, CUL3, TCFL5, CHERP, ZSCAN10, DOK5, GTF3C1, ASTL, APBB1IP, TINAG, APBA3, RNF207, PDE6D, COLEC12, MNX1, CNTROB, HRC, SIK2, CLEC12A, CHMP4A, REC114, MUC13, CCDC171, GYG1, CACNA1F, BEGAIN, CDC40, ZFYVE19, TUBB6, ZNF502, ABTB1, SEMA6D, MYO5A, ZNF334, PRB3, CCT2, ERMN, SCN10A, A2M, AHCYL1, CCT3, PAMR1, CHST8, TRAPPC9, APOB, MYO9B, NT5C2, OCSTAMP, ATG2B, BRD10, NPTN, LONRF3, OR2T1, OPHN1, NOTCH3, FLNB, ZNF534, SYNE1, ABCA2, ARHGAP36, TRAIP, TDRD5, REV1, FXR2, HMOX1, ZSCAN22, DNAH11, ACBD6, HSPD1, CLCN7, PEX13, NOX1, SUCNR1, GDF10, HELZ, PHACTR3, CACNA1H, RTN4, FIP1L1, ZNF665, C16orf90, PRAM1, CNOT11, SPACDR, UNC13B, CFAP99, AZIN1, CROT, MED1, ATN1, ACACA, JMJD4, PPP2R3A, WWC1, PKHD1L1, HIP1R, HMCN2, TYRO3, STUB1, CATSPERD, PCDH12, SLC35F2, ACLY, PCDHGA1, MS4A13, BLTP1, MYH13, CD44, DNAH8, KIF14, PRDM15, CTH, CDX2, MTG1, ZNF681, RAPGEF6, TRIM55, CEP290, FSIP2, SVIL, DYRK4, PLK4, ADAMTS12, TRAP1, AKR1E2, FGFBP3, PPME1, PTGES2, FAT3, NUP50, JMJD1C, SMYD4, FKBP15, ZNF675, GABRG2, MMP7, TRAPPC8, BBS1, APOO, FMN1, CCNG2, EPB41L3, ABCB5, OTOP3, ACP4, LRCH3, UBTD1, ZNF350, ITPRIPL1, CCDC34, CFAP65, SLC38A10, ERBIN, RPF2, MCM3AP, MUCL3, USP8, BIRC7, PTPN23, CHD5, ZNF716, OSBPL9, ATP2B3, ANO3, NECTIN1, CASC3, FAM50B, SKOR2, ZNF469, PKHD1, BRD3, TRDN, OR6Q1, PPP2R5C, CYP4V2, ATP2B1, ERCC6L2, MAST4, BBS7, RBP3, PPP6R2, PCNT, PIM1, CD151, CFAP52, PIEZO1, VRTN, C5orf22, OXR1, GABRG1, ADAM20, WNK3, ZNF257, ZFP69, PRDM10, KBTBD7, FAIM2, CCDC71L, TMEM117, SCUBE1, ZNF831, SAMM50, MRGPRX2, ITSN1, MPRIP, KRT76, MYH4, TIPE3, FOSB, NOBOX, DSCAM, CPNE5, ELMO3, DPEP1, WARS1, ANGPT4, CELSR1, COL6A2, ARR3, ZC3H12B, WDR33, PDZD2, B3GALT6, FNBP1L, XRCC5, ATP10B, ITPKC, MGAM2, RNGTT, EARS2, CCDC83, REV3L, ATAD5, PSMD1, SPEG, PPY, MPP1, UQCRC1, TBC1D32, VPS13C, KMT2B, ERN1, ARID1A, PIF1, ATG9B, SERPINA11, DIDO1, QTRT1, ZNF283, MUC5B, FREM2, DNAJC12, ASH1L, CLEC16A, ZDHHC12, PRSS50, TRMT1L, UTRN, MYO3A, FAM8A1, PALM, CFAP43, COL7A1, DEPDC7, ST14, ADGRG2, SIRT3, TULP4, HAUS3, EIF3M, LEPR, ULK1, RUBCNL, LRP12, UNC13C, OR14J1, IL12RB1, GRIN2C, PNLDC1, GAB1, SUMF2, PLA2G4C, HSPA1L, PBX3, DOP1B, FOXP4, RNF103, PRMT5, EMX1, NEK4, GTF3C2, BIRC6, PRUNE2, FNIP1, INCENP, XPC, OPRM1, SFSWAP, RTTN, ARMC3, DENND2A, KRTAP4-6, POU4F1, SLC39A2, STK25, MARF1, PIK3AP1, PSD2, SPON1, KCNQ5, GATA6, RAMP2, MAP4K3, MMP19, SPIDR, ZWILCH, CRYBG3, PLAT, MCIDAS, KCNS2, DDR1, PCDHB3, TG, SMG1, GABRR1, ALOX5, ATG2A, NUDCD1, CORIN, UGP2, SSX2IP, TTC17, DGKG, MUC5AC, GABBR1, TEX14, N4BP2L2, H1-4, BRSK1, KIF13B, NBEAL2, CYB5D1, PTPRJ, BANK1, HABP2, PABPC1, KCNT1, LRP1, HECW1, RBBP8, ZNF823, CARHSP1, MARVELD3, RB1CC1, SOCS7, FLNA, IFNAR2, MEGF9, SHISA9, PXDN, LMAN1, ADAMTS19, COL4A3, LAMB1, OR5J2, CABLES1, UNC80, MEI4, ROBO1, FGF2, NRF1, DBF4B, KIFC2, EEFSEC, WDR87, SKIC2, TASOR2, OCA2, SLC34A2, SORCS3, CBX6, FAM47B, PSMD5, ZUP1, CCDC185, SLC39A12, FAM149B1, DRC7, GDAP1, RAD21L1, STAG2, ALDH5A1, CIDEC, HEATR5A, SBK2, HLA-DQB1, KLK11, KANK1, IQCN, SNAPC4, PIM2, ABCA7, GABRE, FHL5, SHANK1, LLGL2, NUP160, DSCAML1, ABCC2, ZNF439, MUC12, FKBPL, CCNB3, SYCE1, ADGRL4, RALGAPB, CCDC120, NES, P2RX7, ADAMTS8, RAD54B, SI, ORC5, CEACAM6, ANK3, EIF2B1, AGFG1, CUL7, FEV, CCPG1, COL12A1, ANKRD34C, ZNF92, CHD4, SLC2A14, CBX4, BPIFA2, LRP4, KCNJ10, GNPNAT1, RAB34, PACS1, POLQ, FGD3, PEG3, DPF2, GAB4, VASN, METTL3, SLC22A12, TRPM2, KRT73, AKAP9, SCN4A, MINDY3, MUC16, NUSAP1, RACK1, DDOST, EEF1A2, ZNF692, ABCG2, ATP5F1A, CERS3, KIAA1549L, PRDM8, REPS1, PLEKHA7, TBX22, SEC61B, UBR3, NR3C1, ITGB6, LAMA1, KIAA1217, TATDN2, JMY, THSD4, NCOR1, CCBE1, DDB1, DIMT1, ITPRID1, TCF19, SRPK3, NELFE, SFI1, SLC25A23, TANC2, KCNK18, F8, KNL1, PEX5L, LAMB3, ZSCAN29, WDR77, ZNF280D, ALOX15B, C2CD5, ZNF846, NFATC1, GGA2, ALG8, TMCC1, MPL, TMEM190, GALNT6, ZBTB16, ARMCX1, GIMAP4, OR1L6, DENND2B, RBM44, OBSCN, TMEM132B, TREH, SCGB3A2, YIPF5, ADAMTS1, JKAMP, KANSL1, TMEM218, CD22, PNO1, SEZ6L2, TFRC, TRIM4, MOS, TAPBP, ASIC1, SH3TC1, MAP1S, LRRC30, SLC22A17, SLC60A2, KLHL1, ENPP3, GPC2, CCDC77, NOC2L, EPC1, CD163L1, ARPC1B, SLC6A16, NACAD, MTFR2, FER1L6, CSF1R, OXCT1, PGM2, ALS2, TRAPPC10, ZNF253, DIS3L2, TOR1A, FSCB, GNAS, TRMT2B, MAGEC1, ZNF107, POLR2E, PCDH19, NOP14, KL, SLITRK6, TRIM28, PLEKHM2, FCHSD1, ZFP69B, PRSS23, TOMM70, NCKAP5, RBM34, MAPK8IP1, CYFIP1, PBRM1, MICALL2, KLHDC9, CACNG2, FXYD4, TTN, ZSWIM5, LCE1B, CACNA1E, CPA1, RUSC1, C9orf85, ZNF423, SENP7, SACK1G, APOE, PXYLP1, PCNX1, DNM1L, FBXO38, HLA-DQB2, CRNN, ABCA13, SATL1, AK2, NCOA2, SAMD4B, STAM2, BAIAP2, ZNF845, LRRC4, OR10AG1, HUWE1, ALDH2, SDCBP, MSH2, PPP4R4, TBC1D14, INTS13, TIFAB, JADE1, FRMD1, RP1, ITGA8, RAB11FIP3, MMP24, SPDEF, CFAP91, DERL3, MYH3, TRPM5, ZNF84, ZRANB1, RARA, ZNF839, FCN1, ASCC2, PIK3R5, TTI1, PTPRS, ADGRL3, SLC17A3, TPX2, PPP1R12A, RHOT1, SEC24A, EDAR, ZNHIT1, CLSTN3, ZMYM1, LIN9, CCDC187, RRP15, RFC3, ANLN, SF3A1, PPP5C, DHX34, BCL11B, MED12, CHUK, OSGEPL1, PKDREJ, CCDC81, UBE2E3, NUDC, MYH7, COL22A1, ALPK3, DAZL, UPP2, DNAH17, LAMA2, RBM15, GLB1L, PIWIL1, TAB3, PTCH1, RASL12, CC2D2A, ATXN7L1, MBP, STRIP2, OR4P4, CPLANE1, INTS6L, HRH3, PLCL2, SEMA5A, KYAT3, SYCP2, TSPYL1
